Paper: PMC6827567
Source: Rummagene, which extracts columns of genes from supplementary tables. Genes are given as human symbols even where the study used another organism, and not in the table's order.

Column: v1.xml-Table_1-Gene
Genes (5): MAPT, SQSTM1, TARDBP, GRN, TBK1
